Gene lists read by software from the paper's tables and supplementary files (Rummagene). Names were converted to human gene symbols, whatever the organism studied; row order is not kept.

Genes (6): PIK3C2A, PIK3R1, PRRT2, RELA, RRAS2, TLR4
Column: fnins-07-00100.nxml--Gene_symbol
Caption: were identified as components of this pathway, in the ovaries of LPS-treated animals (Table **2**)  qRT-PCR confirmation of microarray results for the components of LPS-stimulated MAPK signaling pathway, upregulated in the ovaries of LPS-treated animalsMAPK8/JNK1PIK3C2APIK3R1PKCβPKCZPKD3RELARRAS2TLR4

Paper: PMC3679471
